Paper: PMC9074227
Gene lists read by software from the paper's tables and supplementary files (Rummagene). Names were converted to human gene symbols, whatever the organism studied; row order is not kept.

Column: 12953_2022_Article_191.nxml--Gene_name
Caption: samples were obviously distinguished from the VM and control groups in the heatmap (Fig. **3**)  Top 30 DEPs between the BM and non-BM groupsLBPHPRCD163FCGBPVSIG4FCGR3AFGGAPOMHPF13A1CPN2SERPINA3CD14CD5LA2MCNDP1FAT2CPEKLK6TPI1IGSF8CPQTPP1ADAM22SOD3DCNAPPCPVLMDH1CTSD
Genes (30): A2M ADAM22 APOM APP CD14 CD163 CD5L CNDP1 CPE CPN2 CPQ CPVL CTSD DCN F13A1 FAT2 FCGBP FCGR3A FGG HP HPR IGSF8 KLK6 LBP MDH1 SERPINA3 SOD3 TPI1 TPP1 VSIG4

Column: 12953_2022_191_MOESM1_ESM.xlsx-Table_S1-Gene_name
Caption: A total of **1**  Additional file 1: Table S1
Genes (742): A1BG A2M ABCA2 ABI3BP ACAN ACTA1 ACTB ACVR1B ADA2 ADAM10 ADAM11 ADAM15 ADAM22 ADAM23 ADAMDEC1 ADAMTS4 ADAMTS8 ADCYAP1 ADGRB2 ADGRL1 ADGRL3 ADM AEBP1 AFM AGA AGRN AGT AJAP1 ALCAM ALDOA ALDOC AMBP ANG ANGPTL2 AP2B1 APLP1 APLP2 APOA2 APOC2 APOC3 APOD APOL1 APOM APP ARHGDIB ART3 ASAH1 ATP1A1 ATP6AP1 ATP6AP2 ATRN AXL AZGP1 B2M B3GNT2 B4GALT1 B4GAT1 BASP1 BCAN BCHE BLVRB BMP1 BPNT2 BSG BTD C16orf46 C16orf89 C1QA C1QB C1QC C1QTNF1 C1QTNF3 C1QTNF4 C1R C1RL C1S C1orf56 C2 C4B C4BPB C6 C8A C8B C8G CA1 CA11 CA3 CA4 CACHD1 CACNA2D1 CACNA2D2 CACNA2D3 CADM1 CADM2 CADM3 CADM4 CALB1 CALM3 CALR CAMK2A CAMK2B CANT1 CANX CARTPT CAT CBLN3 CBR1 CCER2 CCK CCL14 CCN2 CCN3 CD109 CD14 CD163 CD248 CD44 CD55 CD5L CD81 CD9 CD93 CD99L2 CDH10 CDH11 CDH13 CDH15 CDH18 CDH2 CDH4 CDH5 CDH6 CDH8 CELSR2 CFD CFH CFHR1 CFHR2 CFHR3 CFL1 CFP CGREF1 CHAD CHGA CHGB CHI3L1 CHI3L2 CHL1 CHRD CHRDL1 CHST10 CKM CLEC11A CLEC3B CLIC1 CLN5 CLSTN1 CLSTN2 CLSTN3 CLU CNDP1 CNTFR CNTN1 CNTN2 CNTN3 CNTN4 CNTN6 CNTNAP2 CNTNAP4 COL11A1 COL14A1 COL15A1 COL18A1 COL1A2 COL4A1 COL4A2 COL5A1 COL5A2 COL6A1 COL6A2 COL6A3 COLEC12 CORO1A COTL1 CP CPB2 CPE CPN2 CPQ CPS1 CPVL CRABP1 CRELD1 CRP CRTAC1 CSF1 CSF1R CST3 CTBS CTSB CTSC CTSD CTSF CTSH CTSL CTSO CTSS CTSZ CUTA CXADR CXCL10 CXCL16 CYTL1 DAG1 DBI DCC DCD DCN DDAH1 DEFA3 DGCR2 DKK3 DLD DNER DPP7 DRAXIN DSC2 DSG2 ECM1 ECM2 ECRG4 EEF1A2 EFCAB14 EFEMP1 EFEMP2 EFNA1 EFNB1 EFNB2 EFNB3 ENDOD1 ENO1 ENO2 ENO3 ENPP2 EPDR1 EPHA10 EPHA4 EPHA5 EPHA7 EPHB2 ERAP1 ESAM EXT2 EXTL2 F10 F11 F12 F13A1 F13B F5 F9 FABP5 FAM20C FAM3C FAT2 FBLN1 FBLN2 FBLN5 FBN1 FCGBP FCGR3A FCN3 FER1L6 FETUB FGFR1 FGFR2 FGFR3 FGG FGL2 FHL1 FMOD FN1 FOLR1 FOLR2 FRRS1L FSCN1 FSTL1 FSTL3 FSTL4 FSTL5 FUCA1 FUCA2 FXYD6 GAA GALNT1 GALNT16 GALNT2 GALNT7 GANAB GAP43 GAPDH GAS6 GDA GDF11 GDI1 GFRA2 GGH GLG1 GM2A GMFB GNPTG GNS GOLIM4 GOLM1 GOT1 GPC1 GPLD1 GPM6A GPR37 GPR37L1 GPX3 GRIA4 GRN GSTP1 H2AC14 HABP2 HAVCR2 HBA1 HBD HEG1 HEXA HEXB HFE HLA-C HP HPR HPRT1 HPX HRG HS6ST3 HSP90AA1 HSP90AB1 HSP90B1 HSPA13 HSPA5 HSPA6 HSPA8 HSPD1 HSPG2 HTRA1 HYAL1 HYOU1 ICAM2 ICAM5 ICOSLG IDS IGF2 IGF2R IGFALS IGFBP1 IGFBP2 IGFBP3 IGFBP4 IGFBP5 IGFBP6 IGFBP7 IGFBPL1 IGLON5 IGSF1 IGSF21 IGSF8 IL18BP IL1R2 IL6ST ISLR ISLR2 ITIH5 JAM2 JCHAIN KIAA0319 KIAA0319L KIAA1549L KIT KLK11 KLK6 KLKB1 L1CAM LAIR1 LAMA2 LAMA4 LAMB1 LAMB2 LAMC1 LAMP2 LAP3 LBP LCAT LCN2 LCP1 LDHA LDHB LFNG LGALS1 LGALS3BP LGMN LILRA3 LINGO1 LMAN1 LMAN2 LOC102723407 LPA LRG1 LRP1 LRP11 LRR1 LRRC4B LRRN1 LSAMP LTBP1 LTBP2 LTBP4 LTF LY6H LYNX1 LYVE1 LYZ MAN1A1 MAN1C1 MAN2A2 MANBA MANEAL MANSC1 MARCKS MASP1 MB MCAM MDH1 MDH2 MDK MEGF10 MEGF8 MEGF9 METRNL MFAP2 MGAT1 MGP MIF MINPP1 MMP14 MMP2 MMP9 MMRN1 MMRN2 MOG MRC1 MRC2 MSLN MSN MST1 MSTN MT3 MYDGF NAXE NCAM1 NCAM2 NCAN NDRG2 NECTIN1 NEGR1 NELL2 NEO1 NEU1 NFASC NICOL1 NID1 NID2 NLGN2 NME2 NPC2 NPDC1 NPEPPS NPPC NPTN NPTX1 NPTX2 NPTXR NPY NRCAM NRN1 NRP1 NRXN1 NRXN2 NRXN3 NSG1 NTM NTNG1 NTRK2 NUCB1 NUCB2 NUTF2 NXPH1 NXPH4 OAF OGN OLFM1 OLFML3 OMD OMG OPCML ORM1 ORM2 OSCAR P4HB PAM PAPLN PARK7 PCDH1 PCDH10 PCDH12 PCDH17 PCDH7 PCDH9 PCDHAC2 PCDHGC5 PCMT1 PCOLCE PCSK1N PCSK9 PCYOX1 PDGFB PDIA3 PDYN PEBP1 PEBP4 PENK PGAM1 PGAM2 PGD PGK1 PGLS PGM1 PGRMC1 PI16 PIK3IP1 PILRA PKM PLD3 PLD4 PLEC PLOD1 PLOD3 PLTP PLXDC1 PLXDC2 PLXNB1 PLXNB2 PNOC PODXL2 POMGNT1 PON1 PPIA PPIB PPIC PRAP1 PRCP PRDX1 PRDX2 PRDX6 PRELP PRG4 PRKCSH PRNP PROC PROCR PRRT2 PRRT3 PRTN3 PSAP PSAT1 PTGDS PTN PTPRD PTPRF PTPRG PTPRK PTPRN PTPRN2 PTPRR PTPRS PTPRZ1 PZP QDPR QPCT QSOX1 QSOX2 RARRES2 RBP4 RCN1 RELN RELT RGMA RGMB RNASE1 RNASE2 RNASE3 RNASE4 RNASE6 RNASET2 RNH1 ROBO1 ROBO2 RTN4R RTN4RL2 S100A9 SAA1 SAA4 SBSN SCG2 SCG3 SCG5 SCN3B SCRG1 SDCBP SDF4 SELENBP1 SELENOP SELL SEMA3G SEMA4B SEMA6A SEMA6D SEMA7A SERPINA1 SERPINA10 SERPINA3 SERPINA4 SERPINA5 SERPINA6 SERPINC1 SERPINE2 SERPINF1 SERPINF2 SERPING1 SERPINI1 SEZ6 SEZ6L SEZ6L2 SFRP4 SGCE SH3BGRL SH3BGRL3 SHISA5 SIAE SIGLEC14 SIRPA SLC38A10 SLC39A10 SLC3A2 SLC5A5 SLITRK1 SLITRK4 SLPI SMOC1 SOD1 SOD3 SORCS3 SORL1 SORT1 SPARC SPARCL1 SPINK6 SPINT2 SPOCK1 SPOCK2 SPOCK3 SPON1 SPON2 SRPX SST ST6GAL2 STMN1 SULF2 SUSD5 TAFA2 TAGLN2 TALDO1 TCN2 TFRC TGFBI TGFBR3 TGOLN2 THBS2 THBS4 THY1 TIMP1 TIMP2 TIMP4 TKT TLL1 TMEM132A TMEM132B TMEM132D TMSB10 TMSB4X TNC TNFRSF21 TNR TNXB TPI1 TPP1 TREM2 TTN TTR TUBA1B TUBB TXN TXNDC17 TYMP TYRO3 UBA52 UBE2V2 UNC5C VASN VCAM1 VCAN VGF VIM VSIG4 VSTM2A VSTM2B VTN VWF WARS1 WBP2 WFDC2 WFIKKN2 XXYLT1 XYLT1 YWHAE YWHAG YWHAZ ZNF350
